Paper: PMC9916409
Gene lists read by software from the paper's tables and supplementary files (Rummagene). Names were converted to human gene symbols, whatever the organism studied; row order is not kept.

Column: ijms-24-01890.nxml--Inhibitor
Caption: qPCR was performed on cDNA samples for target complement genes (**Table 3**)  Pig PCR primer sequences designed using NCBI PrimerBlastC1INH 1CD35CD46CD55CFHCLUCOMPCPN2CSMD1GAPDH 2PTX3
Genes (14): SUSD4 CSMD1 PTX3 SERPING1 VWF CR1 COMP VTN CD55 CD46 CD59 CFH CLU PLG
